Paper: PMC11322676
Source: Rummagene, which extracts columns of genes from supplementary tables. Genes are given as human symbols even where the study used another organism, and not in the table's order.

Column: sfae209_supplemental_file.docx-1-Closest_Gene
Genes (15): AQP4, SHROOM3, MYO19, NRIP1, PDILT, SDCCAG8, DCDC1, WDR72, FGF5, NFATC1, UNCX, SLC34A1, LARP4B, DAB2, PSD4
